Gene lists read by software from the paper's tables and supplementary files (Rummagene). Names were converted to human gene symbols, whatever the organism studied; row order is not kept.

Genes (1015): ABCA4, ABCA8, ABCB1, ABCB9, ABCC1, ABCC3, ABCC4, ABCG5, ABHD3, ABTB3, ACBD3, ACP6, ACSL5, ACTR2, ACTR5, ACVR1B, ADA, ADAD1, ADAM19, ADAMTS18, ADAMTS20, ADAMTSL1, ADGB, ADGRB2, ADGRG6, ADORA2B, AFF3, AGPAT4, AHR, AKAP1, AKAP12, ALPK2, AMDHD1, AMOT, AMPD3, ANGPT2, ANK3, ANKEF1, ANKRD33B, ANKS1B, AOAH, AP1S3, AP3B2, APBA1, APBA2, APOA2, APOB, ARAP2, ARAP3, ARFGEF3, ARHGAP18, ARHGAP20, ARHGEF3, ARHGEF37, ARL14EPL, ARL4D, ARMC2, ARRB2, ARX, ASF1A, ASH2L, ASPHD2, ASPN, ASTN1, ASZ1, ATF4, ATP10B, ATP1B1, ATP6V0A4, ATP6V1C2, ATP8B1, ATP8B4, ATXN7L2, AUNIP, AURKA, AXIN2, AZIN2, B3GALNT2, B3GAT2, BACH2, BAIAP2L1, BAZ1A, BCL2L10, BCL6B, BCL7A, BIN2, BIRC5, BMAL2, BMP15, BMP2, BMX, BNC1, BOC, BOD1, BORCS5, BORCS7, BRDT, BRINP2, BRMS1L, BTBD10, BTG4, BUB1, C1GALT1, C1QTNF6, C1S, C9, CA4, CA5B, CACNA2D3, CACUL1, CALB1, CALCR, CALHM5, CAMK1D, CAMSAP3, CAPRIN2, CARMIL1, CARMIL2, CASP6, CBX7, CC2D2A, CCDC150, CCDC158, CCDC181, CCDC192, CCDC80, CCDC92, CCHCR1, CCK, CCN2, CCNB2, CCNB3, CCNI2, CCNJ, CCNO, CCNP, CCR4, CD1A, CD36, CD82, CD9, CDC14B, CDC25A, CDC25B, CDC42EP3, CDC45, CDC6, CDCA7L, CDH1, CDH17, CDH3, CDK5R1, CDK7, CDKL5, CDKN2B, CDS1, CEACAM1, CEBPD, CEMIP, CENPF, CENPP, CENPQ, CENPT, CEP55, CEP70, CEP85, CFAP20, CFAP91, CFAP97, CGN, CHAC1, CHAF1B, CHEK1, CHEK2, CHL1, CHRNA5, CHST11, CHST7, CIART, CIB2, CILP, CIPC, CKB, CLDN10, CLDN6, CLDN7, CLEC1A, CLEC4F, CLEC4G, CLGN, CLIP4, CLMN, CLN8, CLNS1A, CLSPN, CLU, CMKLR2, CNKSR1, CNTN1, CNTN4, COL11A1, COL1A1, COL1A2, COL24A1, COL28A1, COL3A1, COL5A2, COQ2, CPEB1, CPED1, CPNE8, CPSF4L, CPVL, CRACD, CREB3L1, CREB3L2, CRY1, CRYL1, CSMD1, CSTF1, CTH, CTHRC1, CTNNA2, CTNS, CTPS1, CTTNBP2, CWF19L2, CYTH3, DAZL, DBX1, DCAF4, DCHS2, DCLK2, DCN, DDIAS, DDX25, DDX4, DEGS2, DEPDC7, DGAT2, DGKB, DHRS2, DHX57, DIRAS2, DIXDC1, DKK3, DKKL1, DLG3, DLGAP5, DLL4, DLST, DNAH11, DNAH5, DNAH8, DNAJC18, DNAJC6, DND1, DNMBP, DNMT1, DNMT3B, DOCK2, DOCK8, DPPA3, DPPA5, DPRX, DRC1, DRC7, DRD2, DSC2, DSC3, DTL, DTX2, DUSP10, DUSP5, DYNC1I1, DZANK1, E2F1, E2F5, ECT2L, EEF1AKMT1, EEPD1, EFHC2, EFHD1, EGFL8, EGFLAM, EGLN3, EGR3, EHD4, EHF, EIF4E1B, EIF4ENIF1, ELAPOR1, ELAPOR2, ELOVL2, ELOVL7, EMILIN1, EMILIN2, EML6, ENKD1, ENPEP, ENPP2, ENPP5, ENTPD1, ENTPD3, EPB41, EPB41L3, EPB41L4A, EPB41L5, EPCAM, EPHA1, EPHA5, EPHB1, EPHB3, EPHX1, EPSTI1, ERBB3, ERCC6L, ESPL1, ESRP1, ESRRG, ESYT1, ESYT3, ETV1, ETV5, EXD1, EZR, F2RL1, FABP3, FAM110A, FAM135B, FAM13C, FAM149A, FAM169A, FAM171B, FAM220A, FAM3D, FAM81A, FAT2, FAU, FBXO25, FBXO5, FBXW12, FEM1B, FGD3, FGD4, FHIP1A, FKBP6, FLT1, FMN1, FOXI3, FOXR1, FRMD6, FRMPD1, FRS3, FRZB, FYN, FZD8, GALNT14, GALNT18, GALNT6, GAREM2, GAS2, GAS7, GATA3, GCH1, GCM1, GCNT1, GDA, GDF9, GDPD1, GEM, GFOD1, GFRA1, GINS3, GJC1, GLB1L3, GLIS3, GLRX, GLS2, GNA14, GNB4, GNG2, GNG4, GNPDA1, GPAT2, GPC3, GPLD1, GPNMB, GPR160, GPR75, GPR82, GPR83, GPRC5A, GRAMD4, GRB10, GRHL2, GRHL3, GRIN2B, GRK3, GRM8, GSDME, GTF2A1L, GTF2E2, GTF3C6, GTSF1, GUCY1B1, GULP1, GYG1, GYS2, HABP4, HAPLN1, HAS3, HAUS3, HAUS8, HBEGF, HBQ1, HDC, HECW1, HENMT1, HEY2, HIC2, HID1, HIP1R, HMGCS2, HMOX2, HOOK1, HORMAD1, HSF2BP, HSF5, HSPB8, ICA1L, ID2, IFI44, IGF2BP2, IGF2BP3, IGFLR1, IGSF10, IL17RD, IL1RAPL2, ILDR1, ILDR2, INPP4B, INPP5J, INSYN2A, INTS10, INTS12, IPCEF1, IPO13, IPO8, IQGAP2, IQUB, IRF5, IRF6, ITGA2, ITGAL, ITGB8, ITGBL1, ITPRIP, IZUMO1R, JAG1, JAM2, KCNAB1, KCNC2, KCNC4, KCND2, KCNG3, KCNK9, KCNMA1, KCNN2, KCTD10, KCTD12, KCTD8, KDF1, KDM3A, KDSR, KHDC3L, KIAA1217, KIAA2012, KIF21B, KIF23, KIF24, KIF2C, KIF4A, KIT, KLF4, KLF9, KLHL3, KNSTRN, KPNA7, KRABD1, L1TD1, LAD1, LAMA3, LARGE2, LCP2, LEF1, LGALSL, LHX2, LHX8, LLGL2, LLPH, LMOD1, LMX1A, LRATD2, LRIG3, LRP11, LRR1, LRRC1, LRRC19, LRRC4, LRRC8E, LRRIQ4, LRRK1, LRRTM4, LTV1, MACC1, MAEL, MAL2, MAP1LC3C, MAP3K15, MAP7D2, MAPK4, MARCHF10, MARCHF11, MARVELD1, MARVELD2, MASP1, MAT1A, MCAT, MCM4, MCM8, MCOLN3, MCTP1, MCUB, MDM4, MECP2, MED1, MELK, MEP1A, MEP1B, MET, MFAP4, MFNG, MFSD6, MICAL2, MME, MMP14, MN1, MND1, MOS, MPEG1, MPHOSPH10, MPP3, MPP7, MPZL2, MRPL17, MRPL33, MRPS22, MS4A1, MSANTD2, MSR1, MSX2, MTERF4, MTF1, MTFR2, MTMR7, MTMR8, MTUS1, MYBL2, MYO19, MYO1H, MYO5B, MYO7A, MYOF, NAA11, NANOS1, NAV3, NCAPH, NCOA3, NDRG4, NDUFAF7, NEDD4L, NEFH, NEIL2, NEU3, NFE2L3, NFKBIZ, NHEJ1, NHERF1, NHSL1, NIM1K, NIN, NLRC5, NLRP11, NLRP14, NLRP2, NLRP4, NLRP5, NLRP8, NLRP9, NMB, NME9, NMNAT2, NOCT, NOL4, NPM2, NR3C2, NRBF2, NRP2, NRXN3, NSRP1, NUDT11, NUMB, NUP54, OARD1, OAS3, OIT3, OLFML1, OOEP, OSBPL3, OSER1, OTUD1, OTULINL, OTX2, PABPC1L, PACSIN2, PADI6, PAIP1, PAK5, PAPPA, PARD6B, PARP12, PATJ, PATL2, PAX5, PAX6, PBK, PC, PCDH1, PCDH20, PCDH7, PCGF1, PCGF2, PCNA, PCOLCE2, PDE1C, PDE5A, PDE7A, PDGFRB, PDZK1, PELI2, PEMT, PEX12, PGA5, PGF, PGM2L1, PHACTR1, PHLDA1, PHLDB2, PHYHIPL, PIK3C2G, PIK3CG, PIWIL1, PIWIL3, PKD1L3, PKMYT1, PKNOX2, PLBD1, PLCD4, PLCXD3, PLEKHA2, PLEKHA6, PLEKHB2, PLEKHF2, PLK1, PLK3, PLS1, PLXNB3, PNLDC1, PNPO, POLD3, POLE2, POLR3B, POPDC1, POPDC3, POSTN, POU5F1, PPA1, PPFIBP2, PPL, PPM1H, PRDM2, PRELID2, PREP, PRICKLE2, PRKCH, PRKCQ, PRKCZ, PRKG1, PRMT3, PROK2, PRSS12, PRTG, PSD4, PSMA8, PSMC3IP, PTCHD1, PTPN1, PTPRB, PTPRT, PTPRU, PTTG1, PTX3, RAB11FIP4, RAB27A, RAB27B, RAB3B, RAB3D, RAB3IP, RAD51, RAD54L, RAMP2, RAP1GAP2, RAPGEF3, RAPGEF5, RASGEF1B, RASGRP1, RASSF4, RASSF5, RBM11, RBM46, RBM47, RCL1, RDH12, RDM1, REEP1, RELT, RESF1, RFFL, RFTN1, RGS20, RGS22, RGS7, RHOH, RHPN2, RIMKLA, RIOK3, RIPOR2, RIPPLY2, RMI2, RNF122, RNF17, RNF19B, RNF212B, RNF24, RNF34, RP2, RPAIN, RPGRIP1, RPP38, RRM2, RSPO2, RTN4IP1, RUMY1, RWDD2A, RYR2, SACK1A, SALL4, SAMD13, SAMD5, SAMHD1, SANBR, SCLY, SCN7A, SCN8A, SCRN1, SEL1L3, SEMA4D, SENP5, SEPTIN3, SERPINI1, SERTAD3, SFR1, SGCG, SGK1, SGO1, SGPP2, SH3BP1, SH3BP2, SH3GL2, SH3KBP1, SH3PXD2B, SH3YL1, SHANK3, SHC4, SHF, SHMT1, SHROOM3, SIPA1L2, SIPA1L3, SIRAL1, SKA1, SKA3, SKOR1, SLC13A5, SLC17A8, SLC18A2, SLC19A1, SLC1A2, SLC22A1, SLC24A4, SLC25A26, SLC25A30, SLC25A31, SLC25A33, SLC25A51, SLC26A4, SLC2A7, SLC36A1, SLC39A14, SLC3A1, SLC43A2, SLC44A3, SLC45A3, SLC4A5, SLC4A8, SLC68A1, SLC6A11, SLC6A20, SLC6A4, SLC6A6, SLC7A7, SLC9A4, SLCO4C1, SLIT2, SLX4IP, SMIM15, SNAPC1, SNX24, SOBP, SORL1, SOX15, SPATA13, SPATA7, SPIRE1, SPO11, SPOCK1, SPON1, SPRY4, SQOR, SRPRB, SSX2IP, ST3GAL6, ST8SIA4, STAG3, STAMBPL1, STIMATE, STK31, STOM, STON2, STRIP2, STX16, STX19, STX3, SULT6B1, SYCP1, SYCP2, SYCP2L, SYN3, SYT10, SYT16, SYT9, SYTL2, SYTL3, TACR3, TAF4B, TAF5L, TARS1, TBC1D1, TC2N, TCP11L1, TDO2, TDRD1, TDRD5, TDRD9, TDRKH, TDRP, TEK, TENM2, TENT4B, TENT5B, TENT5C, TENT5D, TERB1, TESC, TESK2, TEX14, TFAP2C, TFCP2L1, TGFA, THEM5, THSD4, THSD7A, TIAM1, TICRR, TIGAR, TIMP1, TJP2, TLL1, TMA16, TMCC3, TMEM106A, TMEM144, TMEM150B, TMEM200A, TMEM229B, TMEM44, TMEM63A, TMEM74, TMOD1, TMPRSS11A, TNC, TNFRSF11B, TNFRSF1B, TNIK, TNR, TOPAZ1, TP53I11, TP63, TPH2, TRAF3IP2, TRAFD1, TRAIP, TRANK1, TRIM14, TRIM25, TRIM60, TRIM71, TRIM77, TRPA1, TSG101, TSGA10, TSHZ1, TTC21A, TTLL4, TTLL9, TTN, TTYH1, TUBA4A, TUBAL3, TUBD1, TVP23A, TXLNG, TXNDC16, UBE2T, UBE2W, UCHL1, ULK4, UNC13C, UPB1, USP18, USP2, USP28, USP31, USP43, USP44, USP46, UTP4, VAV3, VIPR2, VWA3A, WAC, WDR25, WDR47, WDR53, WDR72, WEE2, WIF1, WNK4, WWC1, XAF1, XDH, XRCC2, YARS2, YBX1, YBX2, ZAR1, ZAR1L, ZBTB10, ZBTB24, ZBTB8B, ZCCHC12, ZCRB1, ZDHHC23, ZFP62, ZFYVE1, ZIK1, ZKSCAN2, ZNF200, ZNF215, ZNF268, ZNF296, ZNF300, ZNF574, ZNF618, ZNF622, ZNF652, ZNF773, ZP1, ZP2, ZP3, ZP4, ZSCAN21, ZWILCH, ZYG11A
Column: 12917_2025_4806_MOESM8_ESM.xlsx-Sheet1-gene_name

Genes (239): ABAT, ACKR3, ACOT13, ACSM5, ADM, AFAP1L2, ALDH1L1, ALDOC, ANO3, AOAH, ARHGAP26, ARPP21, ARSK, ASAP1, ASPNAT, ASTN1, ATP2A3, B3GAT1, BCL6, BECN2, BMP3, BORCS7, CACNA1G, CACNA2D3, CBFB, CCDC150, CCDC181, CCDC69, CCM2L, CD68, CD70, CDKL1, CDKN2B, CEBPD, CEMIP, CFTR, CHDH, CHST8, CLU, CNIH3, CNTN2, COL3A1, COL5A2, COL9A1, COXFA4L2, CRYM, CSF1R, CSMD3, CX3CR1, CYP11A1, CYP19A1, DCN, DEFB1, DENND1B, DHFR, DRC1, DSC2, DUSP15, EDA, ELAPOR1, ENAH, ENOPH1, EPHB1, ERICH2, F8A1, FAAH, FADS6, FAM43A, FANK1, FEZ1, FGF11, FGF14, FNIP2, FREM2, FZD2, FZD6, FZD8, GADD45A, GLDN, GLIS3, GMNN, GOLM1, GPAT3, GPNMB, GPR158, GRHL1, GRM7, GSTM3, GTF3C6, HACD4, HBQ1, HGSNAT, HOXA7, HRH1, IFIT3, IFIT5, IGF1, IGFBP2, IGFBP5, IGFN1, INSIG2, KALRN, KCNH6, KLHDC8B, KLHL29, KSR2, LGALS3, LHCGR, LLPH, LMO2, LPXN, LRATD2, LRRC15, LRRTM1, LYSMD4, MASP1, MDM4, MED10, MMP14, MMRN2, MNS1, MORN2, MPEG1, MPPED2, MRAP, MREG, MRO, MRPL33, MRPS10, MSL2, MTFP1, MYO1F, MYO5B, NAAA, NCAPD2, NCEH1, NEBL, NECAB1, NEFH, NFATC2, NME7, NOG, NPAS2, NRSN1, OGFRL1, OLFML2B, PAX6, PCK1, PDCD6, PDE4B, PDE6A, PEBP1, PEG10, PELI2, PGAP4, PGF, PIK3C2G, PIK3R5, PKDCC, PLA2G15, PPP1R3B, PRKG1, PRKRIP1, PTPRN2, RALB, RIMS4, RPL34, S1PR2, SEMA3D, SEMA6A, SERPINB1, SERPINE1, SERTM1, SGPP1, SIGLEC1, SKOR1, SLC16A3, SLC20A2, SLC25A30, SLC25A37, SLC25A43, SLC25A48, SLC25A51, SLC2A1, SLITRK6, SMIM15, SOCS3, SPATA19, SPATA22, SPESP1, SPNS2, SPON1, SPTA1, SRD5A3, SRPRB, SSPN, ST3GAL1, ST8SIA4, STAC3, SYF2, SYTL3, TAF8, TAP1, TBC1D2B, TCHH, TGFB2, THSD1, TIMP4, TINAGL1, TLCD4, TMCC3, TMEM163, TMEM200A, TNFRSF11B, TNFRSF12A, TNFRSF19, TOX3, TP53I11, TPH2, TRIM9, TRPC4, TRPM8, TSN, TXK, UBASH3B, VASH2, VEGFA, VIL1, VIT, VSTM2B, WDFY4, WNK4, WSCD1, YPEL4, ZFHX2, ZFP36, ZKSCAN5, ZNF385C, ZSCAN5B
Column: 12917_2025_4806_MOESM9_ESM.xlsx-Sheet1-gene_name

Paper: PMC12128280
